Source: Rummagene, which extracts columns of genes from supplementary tables. Genes are given as human symbols even where the study used another organism, and not in the table's order.

Genes (7): IL10, IL13, IL31, IL4, IL5, IL6, IL9
Column: falgy-06-1673041.nxml-Table_2-Th2_Cytokines

Paper: PMC12531172
